Source: Rummagene, which extracts columns of genes from supplementary tables. Genes are given as human symbols even where the study used another organism, and not in the table's order.

Genes (8): ASB2, CX3CL1, GGT5, LCN2, PPFIBP2, RARRES2, TXNIP, VIPR1
Column: 41598_2020_Article_77639.nxml--Unnamed_2
Caption: Using RNA deep sequencing, we next investigated transcriptional changes in MDA-MB-23**1**  Differentially expressed genes in MDA-MB-231 and MCF-7 cells after treatment with EqMDEC-CM, as identified by RNA sequencingGeneAHNAKAMOTL1CALCOCO1CLMNELOVL2FREM2METTL7AMYOFNPY1ROPTNPDCD4PGRRTN2SCINSELENBP1SLC26A2TP53INP1TXNIPYPEL3

Genes (20): ABCC3, ACOX2, ADORA1, AGPAT2, BMP7, CCDC86, DUSP5, ETV4, ETV5, FABP5, KRT80, LAD1, N4BP3, PRSS23, RET, SDC1, TGM2, TOMM40, TUBB3, VGF
Column: 41598_2020_Article_77639.nxml--Unnamed_4

Genes (19): AHNAK, AMOTL1, CALCOCO1, CLMN, ELOVL2, FREM2, MYOF, NPY1R, OPTN, PDCD4, PGR, RTN2, SCIN, SELENBP1, SLC26A2, TMT1A, TP53INP1, TXNIP, YPEL3
Column: 41598_2020_Article_77639.nxml--Unnamed_6

Paper: PMC7689471
